Source: Rummagene, which extracts columns of genes from supplementary tables. Genes are given as human symbols even where the study used another organism, and not in the table's order.

Genes (13): AKT1, PIK3CA, BRAF, TSC1, NPRL3, MTOR, PIK3R2, SLC35A2, NPRL2, AKT3, TSC2, DEPDC5, PTEN
Column: 41467_2024_46592_MOESM13_ESM.xlsx-Sheet1-Supplementary_Data_10_Full_list_of_genes_included_in_the_target_gene_panel

Genes (7): MMP9, CCL3, C3, MMP3, CCL2, WNT7B, CD163
Column: 41467_2024_46592_MOESM14_ESM.xlsx-Sheet1-Supplementary_Data_11_Primers_and_sequence_used_for_RT-PCR

Genes (125): NOTCH1, HSPA1B, TASL, CD14, CCL8, MCL1, IL1B, SPRY2, ARC, MAFF, IER3, OR5A2, TOB1, F3, CH25H, IL1RN, OSM, HBEGF, DUSP1, DLL4, TRIM47, SOX9, FOXF1, ADM, OTUD1, GEM, NR4A1, EGR3, CSRNP1, KLF4, ZFP36L1, RARG, XIRP1, CD83, KDM6B, ZFP36, HEY2, HSPA1A, ADAMTS1, BHLHE41, FOSL1, TSC22D2, MIDN, TRIB1, PLK3, JUND, BAG3, NFKBIZ, ID1, TNFSF18, FOS, PDPN, RRAD, JUNB, SELE, GBP1, RGS16, BTG2, OLR1, BAMBI, CXXC5, RBM38, DDIT3, PTPN6, BCL2A1, CCL4, CCNL1, LRRC32, SOCS3, FAM181A, APOLD1, IER2, TM4SF1, ID3, BHLHE40, SERTAD1, CCL3, NFKB2, NXT1, HMOX1, ICAM1, C2CD4B, IL1A, PLAUR, FOSB, NR4A3, GBP2, TNFRSF10D, PTGER4, ID2, VASN, CCL2, LIF, PIM1, CDKN1A, NR4A2, SOX2, B3GNT5, TP53, ANKRD37, HLX, HIC1, THBS1, PTGS2, ANGPTL4, SERPINH1, ZC3H12A, EGR2, CCL3L3, CCL4L2, KLF6, SERTAD3, ARID5A, JUN, ATF3, CCN1, PFKFB3, EGR1, RNF122, NFKBID, DNAJB1, PLAU, TGIF1, HES1, GADD45B
Column: 41467_2024_46592_MOESM16_ESM.xlsx-SupplFig1c-gene

Genes (5): CCL3, WNT7B, IL1B, CCL2, CD163
Column: 41467_2024_46592_MOESM16_ESM.xlsx-SuppIFig4b-gene; 41467_2024_46592_MOESM16_ESM.xlsx-SuppIFig4b-gene_symbol

Paper: PMC10928184
